Paper: PMC7717896
Gene lists read by software from the paper's tables and supplementary files (Rummagene). Names were converted to human gene symbols, whatever the organism studied; row order is not kept.

Column: jmir_v22i12e24286.nxml--Speed
Caption: **Table 2**  State pandemic dynamicsNDSDWIUTOKARMTIDNEWYAKIA
Genes (7): ID1 WHRN AR ADK NDP ELANE MCAT

Column: jmir_v22i12e24286.nxml--7-day_persistence_effect
Caption: **Table 2**  State pandemic dynamicsNDSDWIUTOKARMTIDNEWYAKIA
Genes (8): WHRN NDP BSG AR ID1 ELANE ADK MCAT
